Paper: PMC11349538
Gene lists read by software from the paper's tables and supplementary files (Rummagene). Names were converted to human gene symbols, whatever the organism studied; row order is not kept.

Column: fimmu-15-1456405.nxml-Table_2-Chemokines_or_chemokine_receptors
Genes (6): ACKR3, CCL2, CCL28, CCL5, CXCL14, CXCR4
